Paper: PMC3697991
Gene lists read by software from the paper's tables and supplementary files (Rummagene). Names were converted to human gene symbols, whatever the organism studied; row order is not kept.

Column: 1471-2105-14-S9-S1.nxml--Gene_symbol
Caption: technology, qRT-PCR, to confirm DEGs identified by the various microarray and RNA-Seq algorithms (Table **3**)  Confirmation of DEGs selected using both RNA-Seq and microarray data, RNA-Seq only and microarray only by qRT-PCRALDH3A1TGM2IL8IL1R1IRF7TAF11PLCL1LIPEGGT1GGT7MAPK10RPSAEFNB1SPARC4
Genes (14): IL1R1, TGM2, LIPE, ALDH3A1, EFNB1, IRF7, TAF11, GGT7, GGT1, PLCL1, MAPK10, SPARC, CXCL8, RPSA
